Source: Rummagene, which extracts columns of genes from supplementary tables. Genes are given as human symbols even where the study used another organism, and not in the table's order.

Genes (17): ATG10, ATG12, ATG13, ATG14, ATG16L1, ATG3, ATG4B, ATG4D, ATG5, ATG7, BECN1, MITF, TBP, TFE3, TFEB, TFEC, ULK1
Column: cmar-12-6563.nxml--Gene_Names
Caption: specific primers were synthesized by Sangon (Shanghai, China) and the sequences are listed in **Table 1**  The sequences of primers used in this studyULK1ATG3ATG4BATG4DATG5BECN1ATG7ATG10ATG12ATG13ATG14ATG16L1TFEBTFECTFE3MITFTBP

Paper: PMC7398682
